Paper: PMC7284386
Gene lists read by software from the paper's tables and supplementary files (Rummagene). Names were converted to human gene symbols, whatever the organism studied; row order is not kept.

Column: biology-09-00109.nxml--Acronyms_Gene_ID
Caption: gourami, different genes were upregulated in juveniles (pre-vitellogenesis) compared to adults (vitellogenesis) (Figure 3, **Table 1**)  In the whole-brain mRNA level list of gene names and functions, changes are different in PVTL and HVTL, which supports some connections and functions of those genes in oogenesis [55]. All of the information is based on GenBank FunctonPre-VitellogenesisCERS6CERS5AAK1AHSGCLSTN3ZEP1DLX5RGRF2CRY1MBNL1ROBO2IQEC3ATP1B2PHOP1UNC80ARXRtn4rl2VitellogenesisRGRF1EFNA3STAU2H2B1NFICJUNBCOF1EPS15CAMP3RHG44TMEM59LTSN8YWHAE (1433E)RL36
Genes (18): EPS15, ROBO2, STAU2, ARX, JUNB, EFNA3, AHSG, DLX5, CERS5, CERS6, CRY1, UNC80, NFIC, ATP1B2, TMEM59L, CLSTN3, AAK1, MBNL1
